Paper: PMC8446447
Gene lists read by software from the paper's tables and supplementary files (Rummagene). Names were converted to human gene symbols, whatever the organism studied; row order is not kept.

Column: Table_2.docx-0-FRC
Caption: As **Supplementary Table 2**  Click here for additional data file
Genes (6): CDNF, CXCL1, IL17A, IL6R, IL7, IL9

Column: Table_2.docx-0-Genes
Caption: As **Supplementary Table 2**  Click here for additional data file
Genes (7): BCAN, CDNF, CXCL1, IL6R, IL7, IL9, PRL
